Source: Rummagene, which extracts columns of genes from supplementary tables. Genes are given as human symbols even where the study used another organism, and not in the table's order.

Genes (281): ADAM17, AHR, ALCAM, ANXA1, ANXA2, APOL2, AR, ARFIP2, ATF3, ATP1B1, ATRX, ATXN1, BAG4, BCL3, BCL7A, BID, BIRC2, BIRC3, BSG, BST1, C1D, CAMK2D, CAMK2G, CAPN3, CARD8, CASP1, CASP3, CASP6, CASP7, CASP9, CAV1, CAV3, CBL, CBLB, CCNA2, CCND1, CD40, CD44, CDC37, CDK4, CFLAR, CHD3, CHMP4B, CREBBP, CREG1, CREM, CSF2, CSF2RB, CSK, CSNK2A1, CSNK2A2, CSNK2B, DAB2, DACH1, DAPK1, DAXX, DDX39A, DFFA, DYSF, E2F5, EBI3, EGFR, EIF2AK2, EIF2S1, EP300, EPOR, EPS8, ESR1, ETS1, ETS2, EXOSC9, FADD, FGF2, FGFR1, FHL2, FOXO1, FUS, GADD45B, GADD45G, GATA3, GCH1, GNAI1, GOLGA3, GRB14, GRB2, GSK3B, GTF2I, HBP1, HDAC1, HDAC2, HDAC4, HEY1, HGS, HIPK2, HIVEP1, HMGB1, HMGN1, HSF2, HSPA8, IARS1, IFI27, IFI35, IFNAR1, IFNAR2, IGFBP3, IKBKG, IL27RA, IL3RA, IL4R, IL7R, ILK, IRF1, IRF2, IRF9, IRS2, ITGA5, ITGB3BP, ITGB5, JAG2, JAK1, JUN, KAT2B, KAT5, KIT, KPNA2, KRT18, LDOC1, LMO2, LRIF1, LTA, LTB, LY96, LYL1, LYN, MADD, MAML1, MAML2, MAP2K1, MAP3K4, MAP3K5, MEF2A, MEF2C, MFNG, MMP1, MMP7, MYD88, NAGK, NCK2, NCOA1, NCOA2, NCOR1, NECAP2, NEDD4, NF2, NFKB1, NFKB2, NFKBIB, NFKBIE, NLRC4, NLRP1, NMI, NOD1, NOD2, NOTCH1, NOTCH2, NOX4, NR1D2, NRIP1, NUP153, NUP50, NUP62, PAPPA, PDGFRB, PEBP1, PF4, PHB1, PIAS1, PIAS2, PIAS4, PIK3R1, PLAG1, PLAGL1, PLAUR, PLD2, PML, PPARA, PPARD, PPP1R12A, PPP2R1A, PRKCI, PRKDC, PRNP, PSEN2, PSMD11, PTEN, PTPN6, PXN, PYCARD, RAC1, RACK1, RAN, RANBP2, RANGAP1, RASA1, RB1, RBL2, RELA, RELB, RFC1, RGS19, RIPK2, RNF4, RPS6KA3, RPS6KA5, RRAS2, RTN3, RUNX1T1, SATB1, SHB, SKI, SMAD1, SMAD3, SMAD9, SNCA, SNX1, SOCS3, SPOP, SPTBN1, SRC, SRGN, SRSF10, SRSF3, STAP2, STAT1, STAT2, STAT3, STAT5A, STAT6, STK24, STRN4, SUMO2, SYK, TANK, TEK, TFE3, TICAM1, TLR2, TLR4, TNF, TNFAIP3, TNFRSF10B, TNFRSF14, TNFRSF1A, TNFRSF1B, TNFRSF25, TNFRSF4, TNFRSF9, TNFSF4, TNFSF9, TNIP2, TNPO1, TP53, TRADD, TRAF1, TRAF2, TRAF3, TRAF6, TRIP4, TUBA3C, TYK2, UBE2D3, UBE2I, UBQLN4, VAV2, WEE1, YWHAB, YWHAG, YWHAH, YWHAQ, YY1, ZEB2
Column: 1752-0509-4-47-S1.XLS-TNF_Module-Symbol
Caption: data (GSE9055, 0~8 h, 25 time points [36,37]) and the HPRD genome-wide PPI data [29-3**1**]  Additional file 1The biggest responsive gene modules. The list of the Entrez IDs of the genes in the biggest responsive gene modules and the differentially expressed genes of TNF/VEGF stimulated HUVECs  Click here for file

Genes (260): ABL1, ACTN1, ADAM15, ANP32A, ANXA3, ANXA5, APP, AR, ARID1A, ARID4A, ARIH2, ASAP1, ATM, ATRX, ATXN1, BCL2, BCL2L1, BCLAF1, BID, BIN1, BLMH, BMP1, BMPR2, BNIP1, BNIP3, BRAF, BRD7, BRWD1, BTBD2, CAD, CALD1, CALM2, CALM3, CANX, CAPN1, CAPNS1, CASP6, CCDC181, CD47, CDC37, CDC42, CDC42EP1, CDK17, CDK5, CDKN2A, CFLAR, CHD4, CHRD, CLIC5, COL5A2, COPS6, CPSF6, CREB1, CREBBP, CRK, CSH2, CSNK1D, CSNK2A1, CTBP1, CTBP2, CTNNA1, CTNNB1, CUL1, DAG1, DCLRE1C, DDR1, DDX19B, DLG1, DVL3, EBI3, EIF4G1, ENG, EP300, EPB41L3, EPHA2, ETV6, EWSR1, EZH2, F11R, FAS, FKBP1A, FKBP8, FLNA, FLOT2, FSCN1, FUS, FYN, GFI1B, GPS1, GRB2, GRIN2B, GRN, GSE1, GTF2I, HABP4, HDAC1, HGS, HMGA1, HNRNPK, HOXB3, HSP90AB1, HSPG2, IL6ST, IQGAP1, IRF2, ITGA6, ITSN1, JAK1, KCNK15, KDM1A, KDR, KHDRBS1, KIF5B, KLC1, KPNA1, KTN1, LPP, MAGEA1, MAP1B, MAP2K2, MAP3K3, MAP4K5, MAPK1, MAPK14, MAPK3, MBD1, MED1, MN1, MYO6, MYOG, NAA15, NAPA, NCOR1, NPM1, NR1D2, NRIP1, NUAK1, NUDT21, NUP153, NXF1, PCNA, PDIA3, PDLIM5, PDPK1, PEA15, PECAM1, PLSCR1, POLD4, POM121, PPARA, PPARD, PPP1CA, PPP2CA, PPP2R1A, PRKDC, PRMT1, PRNP, PSMC3, PSMD11, PTK2, PTPN12, PTPN14, PTPRF, PXN, QKI, QTRT1, RAB1A, RAB27A, RAB3B, RAB4A, RABGGTA, RAD51, RALGDS, RANGAP1, RAP1A, RBFOX2, RBPMS, RCOR3, RELA, REM1, RFC5, RIPK1, RIT1, RPA1, RPS6KA2, RPS6KA3, RPS6KB1, RTN4, RUNX3, SCAF11, SCAMP2, SENP2, SET, SF3B1, SHB, SHC1, SKP1, SMAD3, SMAD5, SMAD7, SMARCA4, SMURF2, SNAP23, SNW1, SRSF1, SRSF10, SRSF3, SRSF4, SS18, STAT3, STAT5B, STIP1, STX11, STX12, STX16, STX4, STXBP1, SUMO1, SUMO3, SYTL2, TBL1X, TBL1XR1, TFAP2A, TGFB1, TGFB1I1, TGFBR2, THRB, TJP1, TJP2, TK1, TLN1, TNIP2, TOP1, TOP2A, TP53BP1, TP53BP2, TPR, TRIO, TRPC3, TWSG1, UNC119, USO1, UTRN, VAMP3, VASP, VIM, WWP2, XPO1, XPO7, XRCC5, XRCC6, YBX1, YWHAB, YWHAE, YWHAH, YWHAZ, YY1, ZC3H7B, ZEB1, ZYX
Column: 1752-0509-4-47-S1.XLS-VEGF_Module-Symbol

Paper: PMC2873318
